Source: Rummagene, which extracts columns of genes from supplementary tables. Genes are given as human symbols even where the study used another organism, and not in the table's order.

Genes (1885): CALCOCO2 LHX8 METAP1D HUS1 CPQ ARV1 KCNJ3 CYTH3 CFAP45 PRR5-ARHGAP8 CLTB CDCA7 HOMER2 DNA2 SCRN2 ACBD5 RFESD DNASE2 EYA1 EPCAM ECE2 PHACTR1 CKS2 ZPBP MAP1B RFC3 SPARC PTPN6 RGS22 NUPR1 ANGPTL6 CCS NDUFAF7 EGLN2 KLRG1 C4A LMO1 RAPGEF1 ELOVL2 XIRP2 SLC31A2 EFNB1 COL6A1 PGBD2 ADORA1 C19orf44 GRIA1 NEIL3 TMEM43 GRID1 TRAF1 FANCL BRAT1 GPR149 SUOX NRXN3 ARHGAP35 SGCA CHCHD10 KLHL22 HSF2BP TSEN54 SAXO1 GATM SNRPB2 FAM78A EFCAB12 RFTN1 MED4 P4HA1 ALDH6A1 EPS15 TMEM237 PTTG2 ETNK2 TMC7 RGS5 ARHGAP8 CKMT1B TPP2 ZAR1L TFAP2B CTSL TMEM183A B3GAT2 AP5B1 SERPINB12 MAGEE2 NR1D1 SLC60A1 CIP2A RPTOR MINDY3 FMO1 ITGB8 GABRB3 POLR2K HEY1 ADAMTSL3 VIM COLEC10 FBH1 GIPC2 MRPL4 CXXC1 JMJD7 BMERB1 CNIH3 HOGA1 FAS TEX9 RETSAT EFCAB10 CHLSN FETUB TTK SLC6A11 SLTM CSNK1G1 KNG1 ISM2 SHISAL2A CCNB1 C16orf95 RFC4 SAT2 SLMAP KEAP1 PATJ TMEM231 NSG1 AURKA PPAT CMYA5 PLCH1 SLC35E2B TMEM250 GLG1 METTL27 SPAG1 LIMS3 TRAPPC12 CAV1 VLDLR C1orf141 CNN2 PIGA NCKAP5 CD177 COL6A3 SPAG6 BAMBI DSTYK ANXA11 AVPI1 MTHFS INTS12 SYCP2L RANBP3L CLPTM1L GSDME STK39 BIRC7 GPD1 TMEM67 POLE2 JADE3 ITGA1 HFM1 TKTL1 CD3D SLC9A8 SLC25A26 PLXDC1 FAM227B FLNA ACAD11 UBN2 DPEP1 NEIL1 SGCG FSTL5 CTIF SLCO5A1 NINJ1 NPM2 ABCD1 CNTN5 PPP3CA MRC2 COLEC11 ENY2 P3H3 KYAT1 VPS13B SCGB3A2 QTRT2 MVB12B RCAN3 SERPINB9 MYORG UBTD2 BAIAP2 EEF1E1 PPP1R21 CD44 UPK1B GAS6 OR2C1 COL4A2 PAMR1 CSMD1 TMLHE COMMD3-BMI1 GFPT2 MRPS12 PIK3IP1 POSTN PRDX1 CLXN DTNBP1 GLA REXO2 PPIP5K1 LAMC2 TNFRSF21 TINAG SHBG RGS4 HOXD10 ERBB2 SGCZ C6orf118 KHNYN CYP2R1 CCDC28A SERPINB1 FBLN5 ALDH9A1 LRP1 PTPRA PLEKHA8 SETDB2 BORA CENPU SPINK2 NUDT11 IRAG1 EXD3 ZFAND3 BIN1 LGI3 RMC1 EFL1 PDGFRB BNIP1 COMT USE1 PPP1R2 SLC38A12 A2M UHRF2 TDRD1 CDH7 ZPBP2 C3orf38 ALK GOLGB1 AKT2 DTX3 CA11 SYCP3 MOCS2 GCLM SEMA3B SVOP CLDN3 IL10RA TNFAIP2 LIMCH1 GPX6 IMPDH1 SEL1L3 STAP2 ALPK1 CEP170 SULF1 ABCA9 NUDT21 PTPRF TANGO2 PORCN ZDHHC13 CLEC18C PCGF5 PSMG1 PDAP1 CCDC40 RNF123 APLP1 CCNB2 NRSN1 RSPH10B2 CARS2 CEP95 ARHGEF3 PTPRG KCTD9 ELOVL5 AURKC CAPN2 SLC12A2 TIPIN COL1A1 IFT122 GNPDA1 PKP4 PTGR1 SMURF2 C1orf115 YARS1 IL1RAPL2 CD81 FAM222B DPY19L2 PRRX2 SLC12A4 RGR PHF6 REXO5 PRKCA ULK4 EPC1 TTC21B TSPAN5 DNAH5 TMEM163 CD200 IGFALS APP SELENOM MESP1 FHL2 HS6ST2 DHH TPM2 NFATC1 AIPL1 LAMA3 TXNDC16 IMP4 LURAP1L MGP TIMM17B STK31 CERT1 NOAZFP WDSUB1 ODF2L CAD IMMP1L MGST3 ENPP2 ICOSLG THSD1 INPP5B SLC33A1 ALG9 ARHGEF10 UNC5D WLS CCDC169-SOHLH2 BAD SLC35F5 DDX4 LSM3 PDK4 SLC1A3 OOEP PLOD1 TSPO NELL1 SGPP2 RLIG1 GASK1A TAF7L B4GAT1 RIMS1 MACROD1 FGF20 ZNF438 NEDD4L ANXA5 SLA CERKL IGSF3 HSPB6 KIF3A ABTB3 SLC39A1 LOX LRRIQ3 TAX1BP3 YWHAB SMC2 PHEX FOXS1 TSPYL5 ITGB2 DAG1 HLA-E FLOT2 WDR11 ZNF180 PPT1 MTFR1L SEPTIN2 UBTD1 NELL2 SWAP70 POC5 EIF4ENIF1 OIT3 ZSCAN25 MAPK13 ST20-MTHFS PIK3CD GLUL SPINT2 ITIH4 PSMD13 NET1 TAPBPL LMNA EFEMP1 SH3GL3 PRKAR1B ITGA8 MAN2B1 ZNF512 LRRC9 HPN UXT ITGB1 ESS2 SDHAF1 FICD ABCA4 EEF1A2 DDHD1 WDR76 CEP20 SPC25 CCND1 TNNT1 HDAC6 TGIF2 CD34 LGR4 SNCA RBM33 CHMP4A TPST1 RHBDD2 COL4A1 PPFIA3 PDE5A UBAP2 SLC35E3 PGAM2 IQCJ-SCHIP1 CD82 PLCE1 PLPPR1 MOSPD2 FSBP RHOT2 HSD3B7 PLTP GHR SETBP1 PSME3IP1 ANKMY2 PLD3 TEX2 GPAT2 ZNF584 BCAS1 STAT3 C20orf96 SLC26A5 MAPRE2 SEC13 TM7SF2 BBS4 GCOM1 WWOX ADAD1 KIAA0232 GPR143 UGT3A2 ABAT SCD5 UPK3A PLIN2 CENPE GTF2H5 THBS3 PARL PLA2G10 CLDN1 TULP3 CLSTN2 HMMR CRMP1 PHF11 TMPRSS9 FEZ1 SIRPG GTF2E2 GIMAP1-GIMAP5 PCNX3 TRIML2 LRRC8A HOXB7 C2orf42 AJUBA CUL7 NOXA1 SYNPO2 GPX3 TMC4 TRPM8 STRN3 CADM1 ABCG1 KIF23 ABHD14A KBTBD6 CLPS HMCES LDB3 NPAS1 ADAM15 RNF17 FBXO25 TECPR1 SERPIND1 C1QA NCR3LG1 CCDC27 LYZ AP2B1 NDN HACL2 ARHGEF17 NCBP2AS2 GRM8 FYN ORC6 TLE2 RDH5 PIWIL1 USP2 TTLL9 LAPTM5 ADPRM MAPDA SLC75A1 KLHDC3 BPIFC CFAP300 POPDC3 FXYD4 MFAP4 HAUS2 ARL4D LYPD1 MROH7 ATP8A1 LGALSL TSGA10 WDFY4 OCIAD2 KIAA2012 PHYHIPL NECTIN1 GZMA SYCP1 XYLT2 FXYD6 ENPP5 ITM2B CCDC148 GUSB GRB10 KDM1B TWSG1 GOLM2 RIC8A SMIM19 ITGB7 ABHD14A-ACY1 SPIDR SLC16A4 RRAD PHKB JAM3 MMP7 ATP5F1D SUN1 CHAD CPA6 TXNDC11 EPYC HCAR1 OIP5 ISOC2 CLEC1A SDF4 CXorf58 PGRMC1 B3GNT9 STAP1 RIBC2 BLMH PDLIM2 C5orf34 NPY CPNE2 CFAP263 AQP3 ARSK BMP15 PACSIN2 SUGP2 UBE2H SLC27A1 LIMS2 ALDH2 MACROD2 ERAP1 DMPK KIAA1549L TOR3A MTFR2 NOCT GPX1 ACAP1 TRAPPC6A TAF1D GAB1 COQ7 SNRPD1 MTMR4 ABCA6 C1orf146 SFR1 CCDC186 PAM ACADSB MRPL46 CFAP299 VAT1 NPFFR2 GNAI2 CROT ADSS1 TMEM59L KCNQ4 MMP12 LIX1L NGDN METTL21A SLC25A28 TSPAN9 PRELP PNLDC1 FMN1 TBX20 BRCA2 GSTA4 COPRS FLNB BHMT SKIC3 HSD11B1L PRIM2 NPHP3 EFCAB11 IFRD2 PCNA CPXM2 PIH1D2 PTTG1 WNT5A BRAF PRKCQ NEURL1 CCSER1 KLHL35 WDFY2 NR0B2 TRADD HEXIM1 TRIM45 SDC2 MORN4 APBA3 GKAP1 GGT5 ZNF22 GLUD2 G0S2 MYH11 GPR158 MATN2 RECK TTC1 GTPBP6 HTATSF1 KCNH2 GTSF1 UQCRQ SASS6 HPSE NSUN7 MYBPC3 TENM4 NME7 SPATA20 NKX2-5 FOXR1 CLYBL PBK ECM2 BCHE LOC102723996 ZNF215 GFRAL ST3GAL4 CASK MFGE8 SUV39H2 CYBA MIS18A MTHFSD MYL9 DCUN1D1 ELMOD3 TRIM2 ARHGAP42 SMS CFAP251 STK36 STAT5A FGFR4 S100A13 LMNTD1 RAB24 GRB7 SFXN4 RAB11FIP5 APBB1 GLUD1 ZNF385D CCDC127 NXPH2 WDR53 VEPH1 GDPD5 SERPINE2 LCA5L SLC41A3 TBC1D2 SSBP2 TGFB1I1 COX7B PDCD5 AFAP1L2 HEY2 COX15 XKR9 EPHX2 GAMT AGBL4 RALYL CDKN3 ZMAT4 C1R VSNL1 C1orf53 SPDYA TMEM176B DCAF5 HERPUD1 F11R PTCH1 STEAP1 CA12 SPTBN4 ADD2 TOX PPP1R2B SLC25A27 ZMAT3 PIP4K2A FBXO2 SSH2 ATP1B2 HDDC3 WSCD2 GALNTL6 NDRG2 FAM3B TRAT1 PRMT2 MACF1 RMDN2 CAT DNAJC10 SIRPA CCNE1 DRC5 UBE2C GRAMD4 SUGCT POFUT1 CCDC63 COL1A2 SDCBP2 CDCA3 FANCI SERTAD4 ATP6V0D2 LSM5 BMPER RAB11FIP4 THY1 ATXN7L1 SLC25A31 SMYD2 CTDSP1 TINAGL1 HEBP1 REP15 SH2D3C ACY1 KIAA1328 CYSTM1 SMC4 METTL24 ZDHHC14 UNC45A SERINC5 PCGF1 LRP3 MRPL40 CEP128 BAZ2B TESC PLAUR TSC22D3 CD63 KPNA2 CDKL4 USP4 TCP11 BAIAP2L1 MTX1 ADAMTS8 NXPE3 CD164 ARSA RAB31 SDCBP ZIC3 TUBB2A ENOX2 KICS2 CDK1 TOMM7 TOP6BL SEPTIN1 WDR17 MRPS21 CEP85L SGSH CHEK1 PDGFD CCDC74B TPM4 BCAM THBD GLRX ADCYAP1R1 DENND1A DEPDC1B RASD1 DSN1 DRC7 PJA2 SIRT2 PDCL2 HTATIP2 RNF146 SLC44A2 LNX1 EPG5 GFOD2 TSC22D1 CISH MRPL49 CTSA MAGEH1 RPS6KA5 STC1 EEF1AKMT4 CKMT1A ACSF2 CTNNBL1 CES4A URGCP TTLL4 USP12 NUDT12 ADA IGF2BP3 FYCO1 PGAM1 CCNE2 ALDH1B1 SH3KBP1 PTCHD1 FOXP2 ARHGDIB FLT1 NIBAN1 CCBE1 ZNF630 ATP9B ASB9 ARK2N EFCAB13 CRABP2 SERPING1 HSPBAP1 DRC10 EFEMP2 LRRC25 SACM1L PLCD1 CMC1 MYZAP BUD23 CALD1 RSPH4A CIMIP2B ADGRL2 OCRL CDCA8 CENPQ FJX1 TRDN SCUBE2 SYNGR2 PLIN3 ALDH1L1 MRPS22 IFI27L2 PDE3A SLC4A3 RARRES2 KCNIP4 CHCHD7 STEAP1B CLEC18B PRMT2IP SNTG1 MND1 MTCL3 SEMA6D CENPW ARL6IP5 LYPD6B ANAPC1 GPD1L TNNT2 DHDH DGAT2 NKX3-1 ANGEL2 SLC16A9 CENATAC NRG2 ITGA2 HAUS7 H2AC25 DIAPH3 LAMB2 SLC1A6 IGFBP2 TMEM168 PDPN SDK2 NR1D2 LTB RBMS3 HCFC1R1 CCDC39 MYOF NHERF4 SLCO4C1 ADARB2 ENO2 NRROS CCDC85A ANKRD13C NKIRAS1 SH3RF2 PRXL2A JMJD7-PLA2G4B ZNF483 CDH18 CD164L2 SPO11 TEF POC1A YIF1B SYTL5 CDC45 ZCWPW1 RND3 LAMB1 ITGA4 LAT CDK11A NACC2 DCC CYB561D1 PKD2L1 FCHSD2 TOR1AIP1 COMMD6 NDFIP1 ALDOC CYP39A1 HSD17B7 MCCC1 MICU1 IFI44L SACK1F DKKL1 GYG2 GNAI1 CXCL9 RNASE4 MELK GMNN STAT4 MPHOSPH8 TSEN34 LBH RIN3 RSPH10B MGME1 PLPP3 SCAMP5 TCF21 LCNL1 DSG2 KSR2 ATF7IP2 SLC16A12 CDH4 CPNE3 MSR1 GSR ANO1 FNDC8 VEZT ZEB1 PRNP SLC38A9 AREL1 USP37 FAM151B GTF2F2 LRR1 NOL4 GAA MRPL30 ZSWIM2 CAPN1 RIPK2 ADISSP SCAND3 IZUMO2 KLHL28 GUCY1B1 ZAR1 CLDN10 TNFRSF11B MMP2 PLPPR2 GPM6B SNX16 DOCK10 IFT172 TMEM161A LMOD3 PLXNB2 NUMA1 CCDC177 APPL2 FLVCR2 CENPH CLEC2D MDFIC RC3H1 ZNF317 PSMC3IP ASIC1 SEMA5A SLC44A3 TBX19 ATP12A REC114 TMEM100 BMPR1B COXFA4L3 CCDC160 CENPK TMEM176A DSC2 PUM1 HSPA1L GNRH1 AUTS2 DDAH2 KRT7 OASL PHACTR2 RAB11B IL11RA BLNK MNS1 SEC31A SIM1 FNIP1 C1orf122 PINX1 B9D2 IFT80 TUBB6 CAP1 TCTN3 CRYAB TSPAN4 DPY19L3 REG1B ELMO2 DLG2 SMUG1 GSG1L SCHIP1 GALNT13 IL2RG CBLC RAD54B KDSR CCNK PRXL2B PPP1R3B CCNB1IP1 DPH6 MAGEB2 ATR TRAM2 NCOA3 TTYH2 RTKN2 KLC4 CHAF1B CKAP2L CTSS DBN1 SPR CLHC1 C19orf12 SGCD MPND APOA1 HAVCR1 CLIC4 COL4A5 TMPRSS3 SLC30A2 ECI1 ZNF569 TSPAN12 FAM156B FERMT3 FCSK CENPT CCDC138 ADAT1 CKB KCNIP1 HIF1AN BTBD16 SCAND1 SLC22A17 GCC1 EFHC2 IGSF11 DLL3 NID1 PFKL CACNA2D3 ZFP62 PPP4R1 CDA FUZ SH3GL2 HMG20B GAL3ST4 CAPS2 PTN HEATR4 RIOX1 TPST2 PCDH17 SERINC1 ORAI2 ACBD7 C4B SNRPN REX1BD GPR139 SOHLH2 TLN1 ERFL GGT7 MYO7A IFNAR1 KCNE1 OSR1 KLF6 SMARCD3 CPD ARL6IP4 DCUN1D2 VAMP5 TBC1D17 CRIP2 TBXAS1 EYA2 MSN ADAM9 SMCR8 RIN2 FKTN QSOX1 PACSIN3 DLX5 CD151 STAT6 NMNAT3 PTDSS1 TMT1A TRIM47 ARL9 IRF2 TMEM94 ADAD2 RBFOX1 APOBEC3H PKDCC LOXL3 MYLK NIN RAD1 MORC1 ANXA3 LRP12 SYNC GLTP SHISA6 ARHGEF39 CXXC5 PEG3 LINGO1 WFIKKN2 PNMA1 CYFIP1 WT1 MEIOB RDH10 CRLF1 ATP6V1C2 STYXL1 TSR3 NTRK1 KLHL1 TSPYL2 XRCC2 ARHGAP15 QTMAN SH3GLB2 PPM1K IFNGR2 NSL1 NUCB1 DCUN1D4 NCSTN EPHX1 GJA5 SLC5A1 WDR41 RRAS RCAN1 FGF1 AMHR2 ASZ1 ITIH5 KCNG3 PC MON1A PLXNA2 CCDC88C AAR2 NME3 PFKM C14orf93 RELN CRTAC1 STARD8 ESRP1 DAB2 GLIPR2 COL3A1 INPP5A CHRNA3 TERB1 DNAH7 TXNRD2 TRIP6 ABCA1 TGFB1 ARG2 SIN3A PPFIA2 ARMC2 NGEF STAB2 CFAP77 AKAP7 CHEK2 PDLIM4 MMP21 PRPF18 MAPKAPK3 FCGRT IRF9 MUC15 TMEM184C RUNDC3A PRRT3 GTPBP8 GSN PPP1R35 KIF15 LRRC47 GRN PCYT1B RXRB DIP2C DCXR COL5A2 PLPPR4 CKM DGCR2 KIF17 WDR7 APOD RUNDC3B SORBS2 SNTG2 TMEM38A TCF7 CTDSPL2 ACTC1 ATP2B2 SDK1 SNTB1 CLSPN DEUP1 TK2 TRIM59 SBSN SERPINF1 SH3BP2 STK24 SERPINI1 ARHGAP25 ARHGAP1 BCL2L13 KIF20A SIK2 EXOSC3 GRIK4 PCNX4 ACSS1 PMP22 CPT1B CYB561 FAM120B PRKRA FBXO3 POGK RAB11FIP1 RBBP8 BMI1 PCMTD2 RAB11FIP3 CMC2 TMEM91 DCP2 TPGS1 FOXN3 CCN4 COL28A1 MAP1A AGFG2 MAGOH XKR8 JPT1 P2RY2 KALRN SMC1B EBF3 ZBTB20 SPG11 SEC24B AKR1D1 CSF1R JADE2 PIDD1 CDC25C PLEK2 CPA2 ANXA7 TVP23B BMX VCP PKHD1L1 C14orf39 XDH TTC34 TSPAN7 CALM3 B3GLCT FNBP1L SFXN3 NRIP1 MCOLN2 TRIM7 TNFRSF1A NSUN3 OLFML1 FAM13B TMEM218 KIF18A TMEM86A SMARCA1 HMGXB4 RRAGD PPP2R3C NQO2 FAM216A ARHGEF16 SNX31 STK4 HOPX POLD3 CABLES1 MRTO4 EMILIN1 GABRG1 SPRY1 CABCOCO1 CTSD TAC3 GIMAP5 TEX12 CEL BAZ1A TTC8 PARPBP ODAD2 KHK ACSL6 TPPP3 MLPH LYSMD2 SLBP VARS2 CCDC80 ADCY2 ITGB5 RPS6KA2 HESX1 SDC4 MGLL ABCB5 ST6GALNAC3 ACAD8 TM2D3 CHPF SV2B FILIP1 ZDHHC5 JAM2 GALNT6 MED16 FANCM TANC1 CHGB ECE1 GLDN TCN2 GPCPD1 RILPL2 ALDH1A1 SMAP2 TDRD5 ITIH2 EMP3 BMP4 CCDC172 DSCAML1 CANX HSD17B1 DLC1 CCDC74A RTN4IP1 SPOCK2 MEST USP11 PLCZ1 MMEL1 SLC14A1 EPS8 USP28 GALNT3 ZNF804A PLD2 DKK2 CTSF IVNS1ABP TAP1 NUSAP1 THBS4 GPR155 ABCA5 ITGBL1 HACD1 PCBD1 LIMS4 CDK11B IDO2 REEP6 SKA3 MYL7 TPP1 AXL ACADVL DNAJB1 IMPA1 MRPL47 TEKT1 C18orf54 STS SLC44A5 FGL2 RILPL1 HDAC5 GNL1 PLA2G4B GUCY1A1 FBXO30 CIZ1 PLXDC2 CA8 ABCD3 POGLUT3 GPR160 PRR19 ABCC5 GADD45A HLA-DMB KRTCAP3 CALHM2 ZNF213 MPST FAM156A ANTXR2 DAAM1 HVCN1 LYRM7 MIA3 CNBD1 GIMAP6 PCOLCE MEIS2 ALPK2 FAAH EDARADD TC2N CRIPTO TRIM62 IQCK EFCAB3 PANK1 ISG20L2 COL11A1 CXXC4 TMEM115 ISYNA1 CNDP1 MINDY1 MFAP2 FUBP3 ASCC3 HM13 CSMD3 OAT TST OOSP2 CST3 APMAP ZNF263 ANKH FARSB ZBTB40 C5AR1 NSUN4 DUT PSMB9 PDE9A FBN1 H1-6 C2orf76 ZBTB2 SCNN1B TCF4 NR4A3 GTF2I SLC25A48 GK P2RX7 SUDS3 CHSY3 LRSAM1 GYG1 TAPBP CNTNAP2 NTN4 CPNE4 SLC39A13 DIS3L2 IL17RC PYGB ORAI3 SREK1IP1 ARHGAP22 TNFRSF14 PFDN4 C6orf52 OR2A14 EDAR PLSCR3 MBTPS1 FSD1 RAPGEF3 NDE1 GABRB2 P4HTM PISD FZD1 CRIP1 EVI2B RAB29 PLBD1 CCDC8 HSD17B14 SERPINH1 BRWD1 PNPLA6 CENPS SCPEP1 CIART C16orf89 KCNIP2 COL6A2 ADCY4 LTBP4 KCNMB1 NIPAL1 PRKACB ACTN4 UTP4 MPDZ ENPP6 ZNF572 DAPL1 RPP25 HERC4 KIF19 DNAJB5 UCP1 PRLH RNLS PROSER1 CYP2D6 TM4SF1 NDC80 MAGED2 FBXL15 EIF4E1B CLEC18A SLC4A2 EDIL3 PANK4 RASSF3 ZMYND10 MAEL ACTB RHBG NDNF POU6F2 DHX30 RAD51 PLEKHF1 DMRTC2 KCNAB1 PLXND1 LOC102723475 CRY1 VMA21 HEATR5B AP2A2 CPB2 CMC4 MCFD2 PIP5K1B ST6GALNAC4 RGS7BP WDR6 SLC9D1 OBSL1 METTL8 SH3BP5 TVP23C-CDRT4 GOLT1A MTIF3 NUP85 CCDC167 LRMDA SLC9A6 CYP11A1 GPAT3 TMEM243 TMEM41A RPL26L1 NRP1 CRYZL1 TWNK TSC2 LDHD ANXA13 CFI RASL12 ARSL EPHA4 TGFB3 CDNF DBI ACACA LRRC61 CD40 ITM2C NOBOX MTHFD1L CLEC11A PCSK1N TVP23C RASSF4 SPTLC1 LGMN NFIB CADPS2 PRSS12 PDGFC GK3 TTC39A MYBPC1 ADGRG1 CPT1A RAPGEF4 UBE3D NFIC SKA1 IGFBP5 AGAP1 TENM1 COX7A2 SIRPB1 ABI3BP DPP10 PPA1 PGR NHERF1 FRZB SMIM5 PDLIM3 GM2A TRAF6 ARHGAP20 ALDH1A3 AAAS ABO CALCOCO1 SLC68A1 CCDC51 SLC66A1 MYL4 IFT27 PDCD2L TLE5 RPS6KL1 ANXA1 BLTP3B FILIP1L SERPINC1 LCA5 COMTD1 DTNA CRHBP DCN RHBDL3 NAAA OCA2 SAMD12 SUMF1 MBTD1 NAGA RPAIN PLA2G15 UBE2B OR8A1 NKRF CHRNB4 FASN LRP1B FABP5 REEP2 DENND10 COL15A1 TCP11L2 METAP1 MASP1 C2 MPP4 RSPH14 ASB7 EDNRA DMXL2 OXR1 COL14A1 ITGA3 PIR ZMYND8 SH3D19
Column: 41598_2021_82051_MOESM3_ESM.xlsx-Annotation-Input_ID
Caption: and “transforming growth factor (TGF)-β” signalling were observed during the PrF-PF transition (Supplementary Data **S3**)  Supplementary Data S3

Genes (1885): GALNT6 FILIP1L DCAF5 FBLN5 PTDSS1 SKA1 SLC4A2 CLEC18B EEF1E1 CXorf58 PRRX2 CYP2D7 TIMM17B CAV1 STAT3 CNTNAP2 PKDCC ADAMTS8 RPTOR COPRS NRXN3 RARRES2 B4GAT1 DSC2 KIF23 DBN1 EFCAB11 SERPING1 LRRC61 LAMC2 GAMT USP28 HEATR4 TPP2 NME3 APPL2 FMN1 CHRNB4 ITGA4 RPP25 FSD1 GGT7 AURKC MMEL1 CANX STAT4 SIK2 GTF2I NUSAP1 ENO2 ASB7 GTPBP6 KALRN CCDC40 NACC2 SMYD2 MICU1 KYAT1 HERPUD1 TXNDC16 SH3GL3 ZBTB20 TMEM100 DEPDC1B TXNDC11 DUT SUMF1 CYTH3 ADCY2 ARL4D SMARCA1 GDPD5 PRR5-ARHGAP8 PGBD2 ACAD11 AMHR2 HACD1 BNIP1 CXXC4 PDLIM3 MTIF3 SUOX CHEK2 TGIF2 IFT122 CPT1B CXCL9 EFNB1 DTX3 NPY QTMAN CPNE2 NIBAN1 GPX6 SEPTIN2 ADAT1 URGCP CMC4 CIP2A SEC31A ZNF438 RRAD TAPBPL CALCOCO1 DGCR2 RALYL KIF15 CTDSP1 GTPBP8 KHNYN VAMP5 LAMA3 PPP3CA IGSF3 TBX19 VLDLR DAG1 KSR2 TRAPPC6A IL10RA CALHM2 UQCRQ TEX2 SUN1 COL3A1 ZNF512 NEIL1 USP12 MCFD2 FLVCR2 TMEM38A SDC4 EYA2 CA8 CDA KPNA2 GYG2 FAM216A LRP1 FBXO25 MTCL3 STAP2 SNRPB2 OBSL1 TUBB2A NAAA XYLT2 TINAGL1 NKX3-1 HS6ST2 SPRY1 ANAPC1 CKAP2L NEDD4L ZNF215 BAZ2B MINDY3 HDAC6 PLIN3 HACL2 NDN TBC1D17 TC2N BMP4 CTDSPL2 PRIM2 SPAG1 ACY1 PGAM2 CD44 CPT1A PDPN PYGB DNAJB5 SMAP2 COL4A2 FBXO2 OOEP MRPL40 EPS15 PHF6 TSC2 CCNE2 MBTD1 C4A MFGE8 ATP8A1 ZFAND3 COL6A1 ETNK2 ANKH FGL2 ZBTB2 SH3RF2 NR1D2 CDKN3 ALDH2 LTBP4 KLHL22 IMPDH1 CCBE1 PPM1K S100A13 SHISAL2A GIPC2 TBXAS1 FARSB UBE3D TNFRSF11B MAPKAPK3 LGR4 PIK3IP1 ARL9 PTPRF PRKAR1B ZFP62 AREL1 LAMB2 STRN3 COL28A1 SIM1 TAPBP USP37 CDH18 OLFML1 SPDYA SLC35F5 CCDC74B SEL1L3 DCP2 BMX CD200 NHERF1 COL1A1 PCNX4 ERFL DTNBP1 MYL4 BMI1 BMPER SORBS2 HUS1 PLAUR SLC30A2 UNC45A HDAC5 RNF123 RTN4IP1 RAD54B CIART TMC4 P2RX7 PEG3 COLEC11 POFUT1 PRKCQ ZSCAN25 CCDC74A TMEM176B MND1 CAPN2 DSCAML1 RIN3 CHAF1B MRPS21 PLIN2 SPIDR COX7A2 C5orf34 SULF1 SLA KIAA1549L FANCM CENATAC ANGPTL6 BAMBI SLC14A1 POGLUT3 MOSPD2 NEURL1 PCNA ATF7IP2 RBMS3 FAM120B ARG2 ZSWIM2 KRTCAP3 MYL7 BLNK ASZ1 SSH2 TPST1 ZNF385D SLC12A2 TRIM62 WDFY2 TNFRSF1A CYP2R1 TAF1D TOX ZAR1L VMA21 ABCA5 EFCAB10 TNFRSF21 ANGEL2 STK4 RMC1 ACBD5 MAGED2 SCHIP1 TEX9 ADA DMXL2 KIAA2012 RASL12 GRB10 COL14A1 NOBOX TRIM7 SLC25A27 SIRPB1 CLTB C16orf89 CYB561D1 NDE1 PHF11 TAF7L NR0B2 ATP1B2 ABAT DCUN1D1 TRAM2 IRF9 CCDC172 CCDC160 EEF1AKMT4 CRYZL1 KEAP1 RCAN3 TSPYL5 SERPINE2 DSG2 HAUS7 TMEM86A TPST2 DHDH HAUS2 ZPBP2 TTLL4 PGR KCNIP1 WDSUB1 SLC75A1 OR2C1 CPQ SH3D19 AP5B1 UBAP2 RAB11FIP1 TAX1BP3 DCUN1D2 DCC PPP2R3C C2 GNL1 MNS1 CCNB1IP1 SPINK2 MAN2B1 MTFR2 ZNF22 ADAM9 DDAH2 CTSF F11R HLA-E RNLS TMEM237 MMP2 LOC102723475 PRKCA MEIS2 NCBP2AS2 SLC38A9 ARV1 CKMT1B PSMD13 XRCC2 SLC16A12 GAS6 WDR7 MAGEH1 KCNG3 AUTS2 MESP1 IRF2 KIF20A ENPP2 GPR143 SLC12A4 CFAP300 SLC6A11 SCGB3A2 SLC38A12 GIMAP1-GIMAP5 QTRT2 FUZ NOCT ADPRM TM7SF2 TRIML2 WDFY4 TRIM47 PPAT ZMAT3 CKMT1A SPTLC1 ALDOC ITGB1 ELMO2 REEP6 DPH6 ATP5F1D ALDH1B1 RAD1 GKAP1 PSMG1 CD82 GM2A ABHD14A KICS2 TUBB6 LOXL3 CARS2 CLEC11A PANK4 SNX31 KCNE1 EVI2B SYCP2L ADAMTSL3 TMEM91 FAM156A GCC1 NSL1 RGS5 RAB11FIP5 CCDC148 TOR1AIP1 PHYHIPL AP2A2 SERINC5 TLN1 SAMD12 CENPH LIMS4 ADAD1 C19orf44 FAM151B ZIC3 OSR1 IFNAR1 CPA6 PTCH1 TCTN3 NR1D1 FAM13B TK2 NOXA1 NIN RHOT2 MRPS22 MYBPC3 CDH4 ORC6 ZNF569 ARK2N TULP3 BTBD16 GPD1 SPR THY1 ARHGAP15 ALDH1A1 MPP4 ITGA8 CDH7 ITGB8 MT-ND3 ALPK2 SERPINC1 SIRPA GPX1 BAIAP2L1 CD177 WDR6 NKIRAS1 CD3D CSF1R PNPLA6 EPC1 MCCC1 CCDC88C PPA1 TCP11L2 TM2D3 SETBP1 CCDC85A COL1A2 IL11RA DGAT2 LCA5 GSG1L TMEM243 MFAP4 CERKL ZDHHC13 TMEM59L CCS COL4A5 CNDP1 SLC25A31 PIP5K1B PCNX3 UCP1 CLSPN CLEC2D CNTN5 ITGBL1 NIPAL1 CRIP1 FKTN EYA1 CLXN SPARC SERPIND1 GGT5 TMT1A BCL2L13 GRIK4 MYORG LGALSL HCFC1R1 GPX3 SLC16A4 KCNH2 ISG20L2 HEATR5B LMO1 STK24 CLPTM1L GRN RGR DTNA ZNF317 HOXB7 NGDN C14orf93 ARHGDIB CYFIP1 HSF2BP PRSS12 UPK3A ARHGEF3 RPS6KA5 GOLT1A UBTD1 RAB11B RFTN1 LYRM7 BCHE TPP1 PLXNB2 PHACTR1 SREK1IP1 KCNIP2 SCD5 GPAT2 CD34 ABCA4 BIN1 JADE3 LYZ EDIL3 CSMD1 SERPINB1 ZNF483 SACK1F NFIB ARHGAP1 WDR41 PIWIL1 CCDC8 WDR53 RASD1 NDRG2 C6orf118 GTF2H5 PDGFC TDRD5 CST3 CCND1 CTSS SLC60A1 GPR158 STAT5A TSPYL2 HM13 UBTD2 RIN2 NPFFR2 CROT CD164 TMEM67 HEBP1 REC114 PDCL2 OCRL C5AR1 FSTL5 FAS ALDH9A1 IFRD2 PLXND1 UHRF2 FANCI SLC68A1 HESX1 SLC4A3 COL4A1 TEF CISH PLEKHA8 C1orf122 RAPGEF1 JAM3 CPB2 WSCD2 GALNTL6 ANO1 MACROD2 ALPK1 DHX30 METTL27 PDK4 EDNRA PLBD1 GAB1 TMEM161A RGS22 RHBDL3 ZMYND8 SPG11 SOHLH2 TSEN54 PDCD5 TOP6BL SLC35E3 PDGFD REXO2 LRRC9 PFDN4 C16orf95 TRIP6 JADE2 PROSER1 KLHDC3 HIF1AN TENM1 EPHX1 TEX12 RBFOX1 RDH5 KCTD9 PLPPR4 RSPH10B2 SUGP2 UBE2B ATP9B AAAS KIF19 CD151 NDUFAF7 DMRTC2 ITIH5 NUDT12 DNA2 CENPQ CCNB2 MAPDA EXD3 FILIP1 NSG1 CALM3 TMEM168 SERPINB9 PRDX1 LAT NCKAP5 APOBEC3H INPP5B PDE9A PKHD1L1 TNFRSF14 SPC25 SMS LTB PISD RNASE4 C6orf52 ZNF180 PAMR1 ANXA7 GABRB2 MGP MRPL49 ISYNA1 SERPINB12 STS SMC4 EMILIN1 SNTG2 BPIFC ACSL6 MED16 HCAR1 DPY19L3 PPFIA3 MMP12 EFHC2 ZNF213 ADCYAP1R1 RIC8A PINX1 CHCHD7 XDH STEAP1B COL11A1 ARL6IP4 MMP21 TMEM43 ABCA6 LYPD1 C1orf146 APLP1 EPHA4 CIMIP2B CDCA7 IFNGR2 IFT27 TSEN34 SEMA6D SCUBE2 SGCG BBS4 LRRIQ3 HEY1 PCDH17 IFI27L2 DAB2 RGS7BP RSPH4A NUP85 CNBD1 HERC4 EDARADD EFEMP2 SYCP3 CCDC27 CNN2 ANKMY2 DPP10 ISM2 PARL PLD3 CADPS2 TTC21B ST3GAL4 PPP1R2 ANXA13 NME7 SPINT2 TKTL1 CBLC SPATA20 BIRC7 SNRPD1 FANCL CCDC167 ADARB2 FMO1 MATN2 QSOX1 HTATIP2 UTP4 ANXA3 ZCWPW1 B3GLCT PRELP FJX1 AKR1D1 ENOX2 SMC2 LIMS2 CNIH3 DEUP1 EFEMP1 PLA2G10 MRPL30 PRRT3 TRDN SMIM19 DBI CCDC177 NKRF NGEF TOR3A GLA TPPP3 GTF2E2 RNF146 TCF7 PIP4K2A CPNE3 ST6GALNAC3 P3H3 GAA CALD1 PNLDC1 CHAD TBC1D2 AKAP7 TSPAN9 PBK DNAH7 ANKRD13C SVOP FAM227B PRKACB PRXL2A CSNK1G1 DSN1 C1orf115 COX7B SLTM SCNN1B ITIH4 HSPA1L ITGA2 LSM3 BLMH UXT CFAP251 ALDH6A1 DCUN1D4 FRZB FETUB TMEM218 RCAN1 POGK ESRP1 VARS2 NDC80 LRRC8A POC5 MYL9 SERPINI1 NELL1 ODAD2 RFC3 SCRN2 MYH11 HMCES CLEC1A TSPAN5 WWOX P4HA1 TPM2 BRAF ARSL SGPP2 CALCOCO2 ERAP1 FBH1 TRADD FNIP1 GLUD2 SLC9A8 PLA2G15 SLC44A2 LHX8 MGST3 DIAPH3 CCDC28A MGLL ITGB5 H2AC25 COMT JPT1 PDE3A CIZ1 LOC102723996 DNASE2 ARSK ITGB2 SLMAP EXOSC3 GALNT3 SFR1 MTHFS CMC2 SLC26A5 VSNL1 PIH1D2 SDK1 KIAA0232 ACSF2 GSR SUGCT GIMAP6 NUMA1 GRB7 SPAG6 CCDC169-SOHLH2 CCNE1 EPG5 NRP1 BUD23 SLCO4C1 TECPR1 LIMS3 LDB3 LRMDA TTK MSN LCA5L AFAP1L2 ARHGAP42 TSPAN7 CPA2 DKKL1 LBH CCDC186 CXXC1 NPAS1 FLOT2 DDX4 CFI FICD HTATSF1 NSUN7 SKIC3 KIF17 SERINC1 GK ORAI3 FLT1 MCOLN2 PANK1 VEPH1 METAP1 UGT3A2 FOXS1 CACNA2D3 CTNNBL1 SNRPN LRP3 SLC1A6 EDAR ADAD2 ACAD8 SCPEP1 SMIM5 SFXN4 GLUD1 PRR19 COMMD3-BMI1 MYLK PLA2G4B FCHSD2 GNPDA1 STAT6 TPGS1 MORC1 C1orf141 CABLES1 PRKRA EIF4E1B RIBC2 KIF18A DNAJB1 PPFIA2 SYNC FBXO30 RAB31 CSMD3 SV2B PCMTD2 ZEB1 AIPL1 MBTPS1 ARHGAP8 ECM2 ITM2B FASN PLCZ1 MRPS12 ALDH1A3 SDCBP HDDC3 YIF1B NOAZFP CENPK ADISSP NTN4 MEST JAM2 GTF2F2 ABCC5 C2orf76 IL2RG GFRAL GLTP MOCS2 NMNAT3 RAB11FIP3 NINJ1 USP11 CEP85L AAR2 GMNN FCSK ELOVL5 PDAP1 C1R GHR PPT1 CHEK1 OIT3 PTPRG TRIM59 ATP6V0D2 PPP1R3B CAD GLDN TMLHE C18orf54 GZMA IRAG1 USP4 COQ7 RASSF3 ALK TSPAN4 UNC5D SHISA6 ITGA1 SLC25A26 RAB29 DSTYK PATJ PDE5A PAM TMEM176A CKB CYSTM1 GADD45A BMERB1 SLC1A3 PLTP EPHX2 TDRD1 IGF2BP3 DIP2C NFIC GPM6B FAM222B AQP3 NPHP3 ABCG1 LIMCH1 GOLM2 PCSK1N HOPX THSD1 DPEP1 P2RY2 STAB2 CTIF POLE2 PJA2 ZAR1 FYCO1 AURKA CLIC4 REP15 HSD11B1L TIPIN GALNT13 STEAP1 RXRB PPP1R21 TRAF6 GCLM WLS ANXA1 APP PLPPR1 CYP2D6 MAPRE2 NCSTN SPTBN4 GNAI1 NR4A3 SLBP CPD SGSH TGFB1 FUBP3 ULK4 TWSG1 XIRP2 TMEM115 MSR1 ELMOD3 USE1 ATR IGFBP2 CERT1 ESS2 MACROD1 APOA1 PLSCR3 PIR TWNK HOGA1 CFAP45 DLX5 IL1RAPL2 APBB1 NOL4 NHERF4 WT1 PRMT2 SH3BP5 SPO11 FGF1 MTHFD1L THBD PACSIN3 CCDC127 MRPL4 SH3BP2 STK39 NSUN3 RND3 RPAIN CXXC5 ZNF804A CLDN3 ABCB5 LNX1 RILPL1 CENPT PCOLCE PLXDC1 ATP12A ARHGEF16 TVP23C BRCA2 ACADVL ANXA5 PLPP3 BRAT1 DENND10 ITIH2 CFAP263 IL17RC WNT5A COLEC10 AJUBA NID1 XKR8 FBN1 PHEX MDFIC CD40 C1QA TXNRD2 C1orf53 RDH10 NCR3LG1 ATP6V1C2 ALDH1L1 OCA2 HSPBAP1 MIS18A GRAMD4 FEZ1 ABI3BP PTTG2 ATP2B2 POSTN CCDC39 MVB12B BAD RFESD CRHBP EBF3 CHMP4A ABCA1 JMJD7-PLA2G4B TSC22D1 USP2 NUPR1 GUCY1B1 WFIKKN2 ABHD14A-ACY1 METTL21A ADCY4 ACACA SLC25A28 TM4SF1 TRAPPC12 CLEC18A SIRPG LMNA MPND ZPBP TINAG CAPN1 CKS2 ENY2 KLHL35 EPCAM AXL GLIPR2 LOX PKD2L1 OR8A1 SCAMP5 CDCA3 RGS4 RBBP8 PDGFRB ITGA3 ECI1 PARPBP B3GNT9 PFKL MMP7 SCAND1 GLRX MROH7 ELOVL2 VEZT SCAND3 PCYT1B CABCOCO1 CEP95 LMNTD1 GPR155 HOXD10 MAP1B HEXIM1 SGCZ ITGB7 GPR149 ARHGAP20 IFT172 PIDD1 RFC4 KLHL28 APBA3 ZMAT4 SYNPO2 PCGF1 SIN3A TVP23B ISOC2 PTN CDK11B YARS1 TCP11 POC1A KCNMB1 DLL3 FOXN3 ACADSB ZNF584 CAP1 PDLIM4 BLTP3B NUDT21 TRAF1 KDSR AGAP1 SERPINH1 DDHD1 RILPL2 SLC25A48 LMOD3 ARHGEF17 GRM8 UBN2 HAVCR1 ECE1 STARD8 RAB24 TMEM183A TTYH2 VCP CHLSN NKX2-5 MTFR1L PSMC3IP CMYA5 SETDB2 MIA3 CPXM2 LURAP1L CFAP77 COL6A3 THBS3 AP2B1 CCDC138 FCGRT PHKB LRSAM1 CKM SWAP70 C3orf38 RAPGEF3 TSC22D3 ADGRG1 KLF6 PTTG1 GABRG1 SUDS3 KIAA1328 ZMYND10 DRC5 RIPK2 CLHC1 RIOX1 PC TCF21 SLC9A6 ARHGAP25 CDNF ARSA ZBTB40 NDFIP1 GPAT3 TMEM41A CLSTN2 FAM3B PRLH INTS12 CDCA8 ERBB2 CLDN10 EFCAB12 ARL6IP5 LYSMD2 PPP1R35 AVPI1 LCNL1 ATXN7L1 SDK2 CRLF1 SMUG1 SH3GL2 MT-ATP8 CTSD TANGO2 SACM1L SERTAD4 NTRK1 PLXDC2 TLE5 HSPB6 SSBP2 PDLIM2 LRRC25 HLA-DMB MED4 TTC34 FBXO3 METTL24 ACBD7 DMPK STAP1 SDC2 ARHGAP22 VPS13B POLD3 DRC7 RRAGD DCN FZD1 UBE2C FXYD6 MAP1A GSDME UPK1B CYB561 CYP39A1 MGME1 SASS6 ENPP6 PTPN6 TSPO COL5A2 CA12 TBX20 RAPGEF4 SNX16 AGFG2 XKR9 CRY1 SYNGR2 HFM1 TTC1 NECTIN1 IGFALS MINDY1 HPN FBXL15 LGI3 RECK HEY2 GATM FGFR4 MYOF PGRMC1 PUM1 SLC44A3 LAMB1 GLUL TSPAN12 BAZ1A COMMD6 CLYBL CFAP299 PHACTR2 SELENOM HOMER2 KLRG1 KDM1B DKK2 SLC66A1 LSM5 ADGRL2 BRWD1 SYTL5 PLEK2 BMPR1B ACTN4 NPM2 GRID1 EMP3 ABO CHCHD10 OIP5 LRRC47 INPP5A DNAH5 TCF4 FYN PTPRA STYXL1 TMEM231 CD63 ENPP5 BCAS1 CUL7 SMC1B NELL2 POPDC3 TNFAIP2 EPYC TTC39A MPDZ GFPT2 PLXNA2 GABRB3 CYBA EGLN2 ACTB GPR160 PACSIN2 SGCD NXPE3 IMMP1L MORN4 MRPL46 ABTB3 TANC1 NFATC1 TMEM184C SLC39A13 FOXP2 RTKN2 GAL3ST4 CENPU CENPW GUCY1A1 FXYD4 IDO2 TMEM163 SDHAF1 CENPE PLCH1 GLG1 PIGA DENND1A PPIP5K1 IFT80 SLC39A1 RNF17 LINGO1 MFAP2 MAGEB2 FHL2 PLEKHF1 COL15A1 KCNQ4 RUNDC3B STK31 PCBD1 SHBG ACAP1 GASK1A IMPA1 MYBPC1 FLNA REX1BD FERMT3 CLDN1 HSD17B14 TGFB3 RC3H1 WDR17 PRNP B9D2 CCDC80 VIM CHSY3 SLC44A5 NUCB1 GPD1L GPCPD1 TRIM2 PMP22 SLC27A1 DOCK10 WDR76 CCNB1 AKT2 REEP2 EFCAB13 MPHOSPH8 RLIG1 GPR139 ODF2L OCIAD2 RASSF4 SAT2 BORA NRSN1 COX15 SEMA5A MRTO4 TPM4 PLD2 SYCP1 EFCAB3 ARHGEF39 CASK ADSS1 OR2A14 ZDHHC14 CENPS CRTAC1 TNNT1 PKP4 LIX1L GYG1 MAPK13 KCNAB1 KBTBD6 PLCE1 EPS8 FOXR1 RANBP3L KRT7 BAIAP2 MYZAP SH3KBP1 GJA5 ZNF572 NQO2 DLG2 DHH ARHGAP35 TAC3 PRPF18 ITM2C NEIL3 WDR11 RUNDC3A ASCC3 CD164L2 SEMA3B COXFA4L3 CHGB METAP1D PSMB9 ANXA11 VAT1 EIF4ENIF1 PORCN TMC7 CHPF SLC22A17 SLC31A2 DIS3L2 FAAH PRXL2B ZNF263 BHMT MASP1 SLCO5A1 NCOA3 CYP11A1 CCSER1 TCN2 SEC24B NUDT11 RSPH14 C20orf96 TRAT1 STC1 GIMAP5 NRROS SGCA OOSP2 TRPM8 SDF4 ICOSLG IGSF11 TTLL9 MRC2 CCDC51 DAPL1 TGFB1I1 RHBG ARMC2 CAPS2 PRMT2IP LGMN YWHAB KNG1 KCNIP4 TLE2 REXO5 CD81 FNBP1L DNAJC10 CRIPTO KLHL1 SBSN HMG20B CCNK SUV39H2 GTSF1 PLOD1 TSR3 POU6F2 G0S2 DLC1 ST6GALNAC4 ANTXR2 CEP20 FNDC8 RPL26L1 IGFBP5 UBE2H APOD B3GAT2 C2orf42 C14orf39 MTX1 FAM156B CRMP1 SFXN3 SMCR8 HMGXB4 CRABP2 PGAM1 EFL1 MAGEE2 COMTD1 HSD3B7 SAXO1 RMDN2 SPOCK2 NXPH2 ZNF630 PPP1R2B PNMA1 H1-6 STK36 PCGF5 MTMR4 CHRNA3 NRIP1 TFAP2B CEL GUSB CCN4 KLC4 TMEM94 A2M CRYAB ADD2 ACTC1 IMP4 SH3GLB2 CLPS FAM78A CDK1 TENM4 MUC15 ECE2 SMURF2 SLC33A1 CEP170 GOLGB1 MEIOB GFOD2 TAP1 SLC5A1 MTHFSD BCAM SDCBP2 C4B RBM33 SNTG1 NET1 MAEL GSTA4 PSME3IP1 APMAP CDK11A CADM1 HPSE ALG9 RIMS1 CTSL TTC8 DAAM1 ABCA9 REG1B DRC10 SEC13 ARHGEF10 KIF3A LYPD6B FGF20 IVNS1ABP TSGA10 HSD17B7 ADAM15 NRG2 LRR1 KCNJ3 CCDC63 CDC45 TERB1 ACSS1 RSPH10B FABP5 IFI44L IQCK RETSAT RELN MLPH LRP1B CAT LDHD CEP128 MPST C19orf12 CRIP2 SMARCD3 NDNF CDKL4 LAPTM5 FLNB PFKM RRAS ORAI2 OXR1 PDCD2L SNTB1 ZDHHC5 TOMM7 DPY19L2 MELK SEPTIN1 PTCHD1 CMC1 CLEC18C TESC CTSA TST SKA3 TMEM250 TMPRSS9 GNRH1 LRP12 PPP4R1 HSD17B1 COL6A2 MAGOH SLC41A3 RAD51 DCXR BMP15 THBS4 SLC35E2B PLPPR2 SH2D3C KHK NAGA PLCD1 PTGR1 IZUMO2 ASB9 P4HTM HVCN1 TRIM45 HMMR ABCD3 METTL8 CDC25C SNCA TMPRSS3 RAB11FIP4 GNAI2 CPNE4 RPS6KA2 CES4A ST20-MTHFS MRPL47 NSUN4 POLR2K SLC16A9 ASIC1 TVP23C-CDRT4 OASL GSN RPS6KL1 RHBDD2 ADORA1 MON1A AGBL4 TNNT2 TEKT1 SIRT2 GCOM1 SERPINF1 JMJD7 MYO7A CA11 GRIA1 PIK3CD EEF1A2 SLC9D1 MACF1 OAT ABCD1
Column: 41598_2021_82051_MOESM3_ESM.xlsx-Annotation-Gene_Symbol
Caption: and “transforming growth factor (TGF)-β” signalling were observed during the PrF-PF transition (Supplementary Data **S3**)  Supplementary Data S3

Genes (121): NRG2 CDC45 CCDC27 STMN2 SLCO3A1 GLP2R LRP1B UPP1 HORMAD1 PELI2 PIWIL3 MST1 NPAS1 RGR IFNL1 TMEM204 SEC16B SLIT3 TCF7 CYP4X1 CRYBG3 ALPK2 TNRC18 SETBP1 PLXND1 RP1 SHMT2 WEE2 SNX31 ADAD2 LDB2 SHISA6 LRRC34 ALCAM VAV3 TIMM10B TRPM8 TEX14 LRTM1 RAB6B ZBTB38 NAT10 FRMPD1 MME BHLHE40 KIF21A ELK1 AR PLCB4 CCL24 AP1AR PLD1 GNB3 MOB3B FNDC7 PPP1R15A PPL RPS6KL1 KCNIP4 ZFYVE1 ATP6V1G2 CNNM2 SIK2 CDH18 PLCZ1 MTSS2 EGFLAM HLA-DRA RELT ANO1 ESAM RIMKLA GPNMB ZP4 TNFSF9 FSTL4 NOS3 ZNF215 RBSN CYP17A1 OOEP SLC4A4 E2F8 C1QC NFE2 PLA2G12B SDSL GPR149 CDH15 GSG1L GPR139 SHCBP1 CCDC77 FAP REN LAG3 CRYM RPAIN RHBG CDC73 KRTCAP3 ADGRB3 PDE7A PRKCA NPAS3 CD93 ASXL2 PIK3CG CDCA7 MLPH PLAU SMIM22 GRHL3 NCEH1 COMP AKTIP ACSL5 ARMC2 FURIN F13A1 PTCH2
Column: 41598_2021_82051_MOESM4_ESM.xlsx-Annotation-Input_ID; 41598_2021_82051_MOESM4_ESM.xlsx-Annotation-Gene_Symbol
Caption: Supplementary Data S4

Paper: PMC7846758
